Paper: PMC10942494 (part 2 of 3)
Gene lists read by software from the paper's tables and supplementary files (Rummagene). Names were converted to human gene symbols, whatever the organism studied; row order is not kept.

Column: media-2.xlsx-ST3_pos_eqtl-based_mapped_genes-Unnamed_11; media-2.xlsx-ST3_pos_eqtl-based_mapped_genes-Unnamed_13
Genes (1642): A3GALT2, AACS, AARD, ABCA5, ABCB10, ABCB8, ABCB9, ABCC10, ABCF1, ABHD1, ABHD11, ABHD14A, ABHD14A-ACY1, ABHD14B, ABHD16A, ABO, ACMSD, ACOT13, ACSBG1, ACTA1, ACTL9, ACTR2, ACTR3C, ACTR6, ACTR8, ACY1, ADAMTS10, ADAMTS13, ADAMTSL2, ADCY5, ADPRM, AFMID, AFTPH, AGAP3, AGBL5, AGER, AGPAT1, AGTR1, AIF1, AIP, AK2, AKAP1, AKAP3, AKIRIN1, AKTIP, ALAS1, ALDH1A2, ALDH5A1, ALDOA, ALPL, AMIGO3, AMN, AMT, AMZ2, ANGPTL4, ANK1, ANKFY1, ANKK1, ANKRD13C, ANKRD9, ANKS1B, ANKUB1, ANLN, ANTKMT, AOAH, AOC1, AP2A1, AP3B1, AP5B1, APAF1, APEH, APH1B, APOBEC2, APOC1, APOC2, APOC4, APOE, APOM, AQP9, ARHGDIG, ARHGEF18, ARHGEF7, ARIH2, ARL10, ARL2, ARL6IP4, ARMH2, ARPC4, ARPC4-TTLL3, ARRB2, ARSB, ARSG, ASB10, ASCL2, ASIC3, ASPA, ASPDH, ASPHD1, ATAT1, ATF2, ATF6B, ATG2A, ATG9B, ATP2A3, ATP5F1A, ATP5MC3, ATP5MJ, ATP6V0A2, ATP6V1A, ATP6V1B2, ATP6V1G2, ATRAID, ATRIP, AXIN1, AZIN2, B3GALT4, BABAM2, BAD, BAG6, BAK1, BANF1, BANK1, BAP1, BATF2, BAZ1B, BAZ2B, BBS1, BCAM, BCAT1, BCKDK, BCL11A, BCL3, BCL7B, BCL7C, BCO1, BDH2, BEST1, BHMT, BHMT2, BICDL1, BICRAL, BIRC5, BLACAT1, BLOC1S3, BLOC1S4, BLTP3B, BMP6, BMP8A, BMP8B, BOLA2, BOLA2B, BPTF, BRD2, BRD3OS, BRI3BP, BRK1, BRMS1, BRPF1, BRWD1, BSN, BTNL2, BUD23, BYSL, C11orf68, C11orf71, C11orf86, C11orf98, C16orf54, C17orf58, C19orf81, C1QTNF8, C1orf122, C2, C22orf39, C3orf62, C4A, C4B, C4orf50, C6orf132, C6orf15, C6orf47, C6orf62, CA12, CACFD1, CACNA1C, CACNA1D, CACNA2D1, CACNA2D4, CACNG1, CACNG4, CAD, CAGE1, CALN1, CAMK1, CAMKK1, CAMKV, CAMP, CAMSAP3, CANT1, CAPN1, CAPN15, CARMIL1, CARS1, CASTOR2, CATSPER1, CATSPERH, CAV3, CBLC, CCDC12, CCDC121, CCDC14, CCDC182, CCDC188, CCDC191, CCDC51, CCDC60, CCDC68, CCDC7, CCDC71, CCDC78, CCDC85B, CCDC86, CCDC87, CCDC92, CCDC92B, CCHCR1, CCL25, CCND2, CCND3, CCNE2, CCNT2, CCS, CCSAP, CD209, CD248, CD2BP2, CD302, CD320, CD5, CD6, CDC25A, CDC42BPB, CDC42BPG, CDC42EP2, CDC42EP4, CDC45, CDC5L, CDCA5, CDCA8, CDH17, CDHR2, CDHR4, CDIPT, CDK18, CDK2AP1, CDK5, CDKN1C, CDKN2A, CDKN2B, CDSN, CEACAM16, CEACAM19, CELSR3, CENPA, CENPE, CEP68, CER1, CERS4, CFAP119, CFAP184, CFB, CFL1, CGNL1, CGREF1, CHDH, CHN1, CHRNA1, CHRNA3, CHTF18, CIAO2A, CIAO3, CIB2, CIBAR2, CIDEC, CIMIP7, CINP, CIRSR, CISD2, CISH, CIT, CKM, CLASRP, CLDN25, CLDN3, CLDN4, CLDN5, CLDND2, CLEC11A, CLEC4G, CLEC4M, CLGN, CLIC1, CLIP2, CLMB, CLPTM1, CLTB, CLTCL1, CMIP, CMYA5, CNIH2, CNPY3, CNTN2, COG1, COG2, COIL, COL11A2, COL7A1, COMMD2, CORO1A, COTL1, COX4I1, COX6A1, CP, CPA3, CPB1, CPLX2, CPNE9, CPSF4L, CPSF7, CRABP1, CRACR2A, CRAMP1, CRB2, CREM, CRIP3, CRISPLD2, CSGALNACT1, CSMD2, CSNK2B, CSPG5, CST6, CTF1, CTNS, CTSD, CTSF, CTSW, CTXN1, CUEDC1, CUL7, CUL9, CUTA, CXCR4, CYB561A3, CYB561D2, CYB5D2, CYP21A2, DAG1, DAGLA, DALRD3, DAPK2, DARS1, DAXX, DBH, DBN1, DCAF1, DCDC2, DCP1A, DCP1B, DCTPP1, DDAH2, DDB1, DDOST, DDR1, DDX39B, DDX41, DDX55, DECR2, DENND1A, DEPDC4, DGCR2, DGCR6, DGKE, DHX30, DHX37, DIO3, DIS3L, DLK2, DMGDH, DMRTA1, DNAH1, DNAH10, DNAH17, DNAH9, DNAJA4, DNAJC30, DNAJC5G, DNPH1, DOC2A, DOK3, DPF2, DPP3, DPP4, DPY19L4, DPYSL5, DRAP1, DRD1, DRD2, DRD3, DSP, DSTYK, DTX3L, DUSP7, DXO, DYNC1H1, DYNLL2, DYRK4, DZIP1L, ECE1, ECT2, EFEMP2, EGFL8, EGLN3, EHBP1L1, EHD1, EHMT2, EIF1AD, EIF2B1, EIF2B4, EIF3H, EIF4E1B, EIF4G3, EIF4H, EIF5, ELAVL1, ELAVL2, ELF2, ELK4, ELMO1, ELN, EMC10, EMC6, EMC8, EMILIN1, EPC1, EPDR1, EPHB2, EPX, ERCC2, ERG, ESRP1, ESS2, ETS2, EVC, EVI5L, EXOC3L2, EXOC3L4, FADS1, FADS2, FADS3, FAF2, FAM162A, FAM163B, FAM20A, FAM229A, FAM234A, FAM89B, FAP, FASTK, FAU, FBLL1, FBN3, FBRS, FBXL16, FBXL19, FBXL22, FBXW12, FCER2, FEN1, FERRY3, FGF23, FGF6, FIBP, FIMP1, FKBP2, FKBP4, FKBP6, FKBPL, FLOT1, FLT3LG, FNDC3B, FNDC4, FNDC5, FOSL1, FOSL2, FOXG1, FOXM1, FOXP4, FREM1, FRMD8, FRS3, FSBP, FTO, FUS, FZD8, FZD9, G2E3, GAL3ST3, GALNT2, GALNT8, GAN, GAP43, GARIN5A, GARIN6, GBX1, GCA, GCG, GCKR, GCN1, GCOM1, GDPD3, GEM, GEMIN7, GGT6, GHRL, GHSR, GIMAP1, GIMAP2, GIMAP4, GIMAP5, GIMAP6, GIMAP7, GIMAP8, GINS2, GINS4, GJA9, GLT8D1, GLYCTK, GMNN, GMPPB, GNAI2, GNAT1, GNG13, GNL3, GNMT, GNPTG, GOLGA1, GOLGA7, GPANK1, GPAT4, GPC5, GPC6, GPHA2, GPLD1, GPN1, GPR141, GPR155, GPR62, GPRIN1, GPSM3, GPX1, GRAMD1C, GRPEL1, GSC2, GSE1, GTF2H3, GTF2H4, GTF2I, GTF2IRD1, GTF2IRD2, GTF2IRD2B, GTF3C2, GTPBP2, GUCA1A, GUCA1B, GYG1, H2AC25, H2BC26, HACD2, HAGHL, HASPIN, HBA1, HBA2, HBM, HBQ1, HBZ, HCLS1, HELZ, HERC1, HEYL, HGF, HIGD2A, HIP1, HIRA, HIRIP3, HLA-B, HLA-C, HLA-DMB, HLA-DOA, HLA-DOB, HLA-DPA1, HLA-DPB1, HLA-DQA1, HLA-DQA2, HLA-DQB1, HLA-DQB2, HLA-DRA, HLA-DRB1, HLA-DRB5, HLA-E, HLTF, HMG20A, HMGA1, HMGB4, HNRNPM, HOMER1, HOXD3, HPCA, HPCAL4, HPS3, HRH2, HSD17B2, HSD3B7, HSP90AA1, HSPA13, HSPA1A, HSPA1B, HSPA1L, HSPB8, HSPBAP1, HTR3A, HTR3B, HYAL1, HYAL2, HYAL3, IDH3A, IER3, IFIH1, IFNA6, IFRD2, IFT172, IGDCC4, IGF2, IGSF23, IHO1, IKBIP, IKBKB, IL17RB, IL17RC, IL17RE, IL20RB, IL40, IMPDH2, INCENP, ING1, INKA1, INO80E, INSR, INTS8, IP6K1, IP6K2, IP6K3, IQCC, IRF8, IRX1, IRX3, IRX6, ITFG2, ITGAE, ITGAL, ITGAM, ITGAX, ITGB1, ITGB6, ITIH1, ITIH3, ITIH4, ITPR3, IZUMO2, JAGN1, JAKMIP1, JMJD8, JMY, JOSD2, KALRN, KANK3, KAT5, KAT8, KCNA5, KCNA6, KCNC3, KCNH2, KCNH7, KCNJ15, KCNJ6, KCNK2, KCNK3, KCNK7, KCNQ1, KCTD13, KDM2A, KHK, KIAA0232, KIAA0319, KIAA0513, KIAA1191, KIF1C, KIF22, KIFC1, KIRREL3, KLC2, KLC3, KLC4, KLF14, KLHDC3, KLHDC8A, KLHDC8B, KLK11, KLK14, KLK6, KMT5A, KPNA2, KRAS, KRTCAP3, LACTB, LAMB2, LAMP5, LAT2, LBHD2, LCK, LCT, LCTL, LDLRAD2, LEMD1, LEMD2, LHFPL2, LHFPL4, LHX2, LIMK1, LINGO1, LIPC, LMAN2, LMF1, LPL, LRFN2, LRFN4, LRRC10B, LRRC4B, LRRC61, LRRC73, LRRC8E, LRTM2, LSAMP, LSM2, LSMEM2, LST1, LTA, LTB, LTBP3, LUC7L, LY6G5B, LY6G5C, LY6G6C, LY6G6D, LY6G6F, LY75, LY75-CD302, LY86, LYPD5, MACF1, MAD2L1BP, MAF, MAJIN, MAML3, MAN2B2, MANBA, MANF, MAP2K1, MAP2K4, MAP2K7, MAP3K11, MAP3K19, MAP4, MAPK3, MAPRE3, MARCHF2, MARCHF7, MARK4, MATCAP2, MAZ, MBD3L1, MCCD1, MCEMP1, MCM6, MCOLN1, MCRIP2, MDFI, MDH1, MDH2, MEA1, MED12L, MED20, MED22, MEGF11, METRN, METTL26, METTL27, MGARP, MGAT5, MGST2, MICA, MICB, MKLN1, MKS1, MLLT3, MLN, MLXIPL, MMP2, MOK, MON1A, MPG, MPHOSPH6, MPHOSPH9, MPIG6B, MPV17, MRFAP1, MRFAP1L1, MRGPRE, MRGPRG, MRPL11, MRPL2, MRPL28, MRPL33, MRPL40, MRPL49, MRPS10, MRPS18A, MRPS18B, MRPS23, MRPS34, MRS2, MS4A10, MS4A15, MS4A4A, MS4A7, MSH5, MSI2, MSL2, MSLN, MST1, MST1R, MTAP, MTMR14, MTMR4, MTNAP1, MTRFR, MTSS1, MTX3, MUC16, MUC21, MUC22, MUCL3, MUS81, MUSTN1, MVP, MYBBP1A, MYBPC2, MYCBP, MYH14, MYH3, MYL11, MYLK, MYMK, MYO1F, MYRF, MYZAP, NAA15, NAA80, NAALADL1, NAP1L4, NAPSA, NBPF3, NCAM1, NCBP3, NCEH1, NCF1, NCK1, NCKIPSD, NCOR2, NCR2, NCR3, NDUFA7, NDUFA9, NDUFAF3, NDUFAF6, NDUFB9, NDUFC1, NDUFS5, NECTIN2, NEGR1, NEK4, NEK6, NELFE, NEU1, NFATC2IP, NFIB, NFKB1, NFKBIL1, NFYA, NHLRC4, NHSL3, NICN1, NISCH, NKPD1, NKX6-3, NLGN1, NME4, NME6, NME8, NOCT, NOG, NOL11, NOP16, NOS3, NOTCH4, NOVA2, NPAS3, NPAS4, NPIPB11, NPIPB12, NPIPB13, NPIPB8, NPRL2, NPRL3, NR1H2, NR1H4, NRBP1, NRIP1, NRIP2, NRM, NRP1, NRSN1, NSMCE2, NSUN5, NT5C1A, NT5DC2, NUAK2, NUCKS1, NUP133, NUP98, OARD1, OAZ2, OBP2B, OGFOD2, OGG1, OLA1, OR2Z1, OR4D1, ORAI3, OSBPL5, OST4, OTOF, OVOL1, OXCT2, OXTR, P2RX1, P2RX5, P4HTM, PABPC4, PACRG, PACS1, PAGR1, PAK5, PANK3, PARD3, PARP11, PARP14, PARP15, PARP3, PARP9, PBRM1, PBX2, PC, PCBP4, PCCB, PCLO, PCNX3, PCP2, PCP4, PDIA2, PDIA5, PELI3, PET100, PEX11G, PEX26, PEX39, PEX6, PFDN6, PFKFB4, PFN2, PGA3, PGA4, PGA5, PGAP6, PGC, PGS1, PHC2, PHF1, PHF7, PHKG2, PHLDA2, PIGQ, PIK3C2B, PINK1, PIRT, PITPNC1, PITPNM1, PITPNM2, PKD1L2, PLA2R1, PLB1, PLCB1, PLCB4, PLCG2, PLD2, PLEKHF2, PLXNA4, PLXNB1, PM20D1, PNKP, PNPLA6, POC1A, PODXL, POLA2, POLB, POLD1, POLH, POLR1C, POLR2G, POLR2M, POLR3K, POM121, POM121C, POR, POU3F1, POU5F1, PPIE, PPIF, PPM1E, PPM1G, PPM1M, PPP1CA, PPP1R13L, PPP1R18, PPP1R37, PPP2R2C, PPP2R3A, PPP2R5B, PPP2R5C, PPP2R5D, PPP4C, PPT2, PRAM1, PREB, PRICKLE4, PRKAB1, PRKAR1A, PRKAR2A, PRKCD, PRKD1, PRMT1, PRODH, PRPF19, PRPH2, PRR14, PRR30, PRR35, PRR36, PRRC2A, PRRT1, PRRT2, PRRT3, PRSS36, PRSS53, PRSS8, PSD3, PSG1, PSMB6, PSMB7, PSMB8, PSMB9, PSMD12, PSMD14, PSORS1C1, PSORS1C2, PTCRA, PTGDR2, PTGER3, PTK7, PTPN14, PTPN23, PTPRT, PVR, PYCARD, PYDC1, QKI, QPRT, QRICH1, QTRT2, R3HDM1, RAB11B, RAB11FIP3, RAB1A, RAB1B, RAB27B, RAB29, RAB33B, RAB35, RAB3GAP1, RAB3IL1, RAB40C, RAB4A, RAB7B, RAB8B, RAD18, RAD21, RAD51AP1, RAD54B, RAD54L2, RANBP1, RAP1GAP, RARRES2, RARS1, RASGRF1, RASGRP2, RASSF1, RBBP4, RBBP5, RBKS, RBL2, RBM14, RBM14-RBM4, RBM4, RBM4B, RBM5, RBM6, RBMS1, RCC1L, RCE1, RCN3, RCOR1, RELA, RELB, REPIN1, RETN, REXO4, RFC2, RFLNA, RFT1, RGL2, RGS11, RHBDF1, RHBDL1, RHBDL2, RHNO1, RHOA, RHOT2, RILPL1, RILPL2, RIN1, RING1, RIOK1, RIPOR2, RNASEH2C, RNF123, RNF13, RNF139, RNF19B, RNF40, RNF43, RNF44, RNF5, RPAIN, RPGRIP1L, RPL13A, RPL29, RPL3L, RPL4, RPL7A, RPL7L1, RPS18, RPS27L, RPS28, RPUSD1, RPUSD3, RRAGC, RREB1, RRP36, RRP9, RSPH9, RSPO1, RXRB, S100P, S100PBP, SAC3D1, SAMSN1, SAPCD1, SARDH, SART1, SAXO4, SAXO5, SBNO1, SCAMP1, SCARB1, SCGB1D2, SCO1, SCOC, SCPEP1, SCRN3, SCYL1, SCYL2, SDHAF2, SDK2, SDR42E1, SEC13, SEC22A, SELENOK, SEMA3F, SEMA3G, SEMA5B, SEPHS2, SEPTIN1, SEPTIN4, SERTAD2, SETBP1, SETD1A, SETD5, SETD7, SEZ6L2, SF3B2, SFMBT1, SFRP1, SFRP4, SFTA2, SFXN1, SGF29, SH2D4A, SH2D7, SHANK1, SHISA5, SHISA6, SHPK, SIGLEC11, SIGLEC16, SIGLEC7, SIMC1, SIPA1, SIRAL1, SIRT4, SKIC2, SKIC8, SLC14A2, SLC15A3, SLC16A6, SLC17A8, SLC1A4, SLC22A7, SLC24A2, SLC25A1, SLC25A20, SLC25A45, SLC26A6, SLC26A9, SLC29A2, SLC2A6, SLC30A3, SLC30A8, SLC35F6, SLC35G2, SLC38A3, SLC39A11, SLC39A8, SLC41A1, SLC44A4, SLC45A3, SLC49A4, SLC4A10, SLC4A1AP, SLC4A2, SLC5A2, SLC5A6, SLC60A1, SLC67A1, SLC9B1, SLC9B2, SLIT3, SLX1A, SLX1B, SMAD3, SMAD6, SMARCC1, SMTNL2, SMYD2, SNAPC2, SNAPC5, SNCB, SNRNP25, SNRNP35, SNRNP48, SNX15, SNX17, SNX22, SNX32, SOCS3, SOX5, SOX8, SP3, SP9, SPATA16, SPATA22, SPATA31H1, SPCS1, SPDYC, SPDYE5, SPIB, SPINK8, SPN, SPNS2, SPNS3, SPRED2, SPTBN2, SQLE, SRCAP, SRF, SRGAP3, SRRM4, SRSF1, SRSF9, SSR1, SSTR2, SSUH2, ST3GAL4, STAB1, STAG1, STIMATE, STIMATE-MUSTN1, STKLD1, STT3A, STUB1, STX1A, STX1B, STX4, STXBP2, SULT1A3, SULT1A4, SUPT4H1, SUPT7L, SURF1, SURF2, SURF4, SURF6, SYNC, SYNGAP1, SYNGR2, SYT12, SYT3, SYT4, SYT7, SYVN1, TACR3, TADA2B, TADA3, TAF5L, TAF8, TANC1, TANK, TAOK2, TAP1, TAP2, TAPBP, TATDN1, TAX1BP3, TBC1D10B, TBC1D10C, TBC1D14, TBC1D17, TBC1D2B, TBCC, TBL2, TBR1, TBX6, TCF19, TCF23, TCF4, TCTA, TCTN2, TDP2, TEAD4, TECPR2, TENM2, TENT2, TEX29, TEX52, TFEB, TGFB1I1, TGFBR3L, THOC3, THUMPD3, TIGAR, TIGD3, TIGIT, TIMM44, TIMP2, TIPIN, TIRAP, TJAP1, TK1, TKFC, TKT, TLCD3B, TLR9, TM4SF1, TM4SF18, TM4SF4, TM7SF2, TMA7, TMC6, TMC8, TMCC2, TMED2, TMEM109, TMEM132A, TMEM132B, TMEM138, TMEM151A, TMEM151B, TMEM163, TMEM176A, TMEM176B, TMEM191B, TMEM204, TMEM214, TMEM216, TMEM219, TMEM220, TMEM233, TMEM235, TMEM238L, TMEM258, TMEM270, TMEM54, TMEM81, TMEM89, TMPRSS5, TMUB1, TMX4, TNF, TNFAIP2, TNFSF10, TNNC1, TNNI2, TNRC6C, TNXB, TOMM40, TOMM6, TOP6BL, TP53INP1, TPM1, TRAF3, TRAIP, TRAPPC5, TRAPPC6A, TREM1, TREM2, TREML1, TREML2, TREML4, TRERF1, TREX1, TRIB1, TRIM25, TRIM50, TRIM54, TRIM62, TRIM72, TRIM73, TRIM74, TRPM5, TRPS1, TRPV1, TRPV3, TSBP1, TSLIG1, TSPAN17, TSPAN9, TSPO2, TSR3, TSSK2, TSSK3, TTBK1, TTC12, TTLL3, TUBA8, TUBB, TULP3, TUSC2, TWF2, TXNDC5, TXNL1, TYW1B, TYW2, UBA7, UBC, UBE2D3, UBE2G1, UBE2H, UBR2, UBXN4, UCN, UCN2, UFD1, UGP2, UNC5A, UNC5CL, UQCC2, UQCC5, UQCRC1, URB2, USP18, USP19, USP25, USP28, USP3, USP4, USP48, USP49, UTP11, UTP23, VARS1, VARS2, VAV2, VCF1, VEGFA, VEZF1, VIRMA, VKORC1, VMO1, VPS33A, VPS37B, VPS37C, VPS37D, VPS51, VPS52, VRK3, VWA7, VWCE, WASHC5, WDR20, WDR24, WDR46, WDR6, WDR82, WDR90, WFIKKN1, WFS1, WHR1, WIPF1, WIPI1, WWC1, WWOX, WWTR1, XAB2, XPO5, YARS1, YIF1A, YIPF3, YPEL3, ZBTB12, ZBTB16, ZBTB20, ZBTB22, ZBTB40, ZBTB8A, ZBTB8B, ZBTB9, ZCCHC24, ZCCHC8, ZDHHC21, ZDHHC23, ZDHHC24, ZDHHC8, ZFPL1, ZG16, ZHX3, ZIC1, ZIC4, ZMIZ1, ZMYND10, ZMYND15, ZNF112, ZNF121, ZNF195, ZNF224, ZNF233, ZNF234, ZNF296, ZNF318, ZNF346, ZNF358, ZNF362, ZNF414, ZNF473, ZNF48, ZNF512, ZNF513, ZNF557, ZNF558, ZNF572, ZNF589, ZNF609, ZNF629, ZNF646, ZNF664, ZNF668, ZNF688, ZNF689, ZNF747, ZNF764, ZNF768, ZNF771, ZNF775, ZNF785, ZNF80, ZNF839, ZNHIT2, ZNRD2, ZP1, ZRANB2, ZRANB3, ZSCAN20, ZW10, ZWILCH, ZZEF1

Column: media-2.xlsx-ST3_pos_eqtl-based_mapped_genes-Unnamed_16; media-2.xlsx-ST3_pos_eqtl-based_mapped_genes-Unnamed_18
Genes (1531): A3GALT2, AACS, AARD, ABCA5, ABCB10, ABCB8, ABCB9, ABCC10, ABCF1, ABHD1, ABHD11, ABHD14A, ABHD14A-ACY1, ABHD14B, ABHD16A, ABO, ACMSD, ACOT13, ACSBG1, ACTA1, ACTL9, ACTR2, ACTR3C, ACTR6, ACTR8, ACY1, ADAMTS10, ADAMTS13, ADAMTSL2, ADCY5, ADPRM, AFMID, AFTPH, AGAP3, AGBL5, AGPAT1, AGTR1, AIF1, AIP, AK2, AKAP1, AKAP3, AKIRIN1, AKTIP, ALAS1, ALDH1A2, ALDH5A1, ALPL, AMIGO3, AMN, AMT, AMZ2, ANGPTL4, ANK1, ANKFY1, ANKK1, ANKRD13C, ANKRD9, ANKS1B, ANKUB1, ANLN, ANTKMT, AOAH, AOC1, AP2A1, AP3B1, AP5B1, APAF1, APEH, APH1B, APOBEC2, APOC1, APOC2, APOC4, APOE, APOM, AQP9, ARHGDIG, ARHGEF18, ARHGEF7, ARIH2, ARL10, ARL2, ARL6IP4, ARMH2, ARPC4, ARPC4-TTLL3, ARRB2, ARSB, ARSG, ASB10, ASCL2, ASIC3, ASPA, ASPDH, ATAT1, ATF2, ATF6B, ATG2A, ATG9B, ATP2A3, ATP5F1A, ATP5MC3, ATP5MJ, ATP6V0A2, ATP6V1A, ATP6V1B2, ATP6V1G2, ATRAID, ATRIP, AXIN1, AZIN2, B3GALT4, BABAM2, BAD, BAG6, BAK1, BANF1, BANK1, BAP1, BATF2, BAZ2B, BBS1, BCAM, BCAT1, BCL3, BCL7B, BCO1, BDH2, BEST1, BHMT, BHMT2, BICDL1, BICRAL, BIRC5, BLACAT1, BLOC1S3, BLOC1S4, BLTP3B, BMP6, BMP8A, BMP8B, BPTF, BRD2, BRD3OS, BRI3BP, BRK1, BRMS1, BRPF1, BRWD1, BSN, BUD23, BYSL, C11orf68, C11orf71, C11orf86, C11orf98, C17orf58, C19orf81, C1QTNF8, C1orf122, C2, C22orf39, C3orf62, C4orf50, C6orf132, C6orf15, C6orf47, C6orf62, CA12, CACFD1, CACNA1C, CACNA1D, CACNA2D1, CACNA2D4, CACNG1, CACNG4, CAD, CAGE1, CALN1, CAMK1, CAMKK1, CAMKV, CAMP, CAMSAP3, CANT1, CAPN1, CAPN15, CARMIL1, CARS1, CASTOR2, CATSPER1, CATSPERH, CAV3, CBLC, CCDC12, CCDC121, CCDC14, CCDC182, CCDC188, CCDC191, CCDC51, CCDC60, CCDC68, CCDC7, CCDC71, CCDC78, CCDC85B, CCDC86, CCDC87, CCDC92, CCDC92B, CCHCR1, CCL25, CCND2, CCND3, CCNE2, CCNT2, CCS, CCSAP, CD209, CD248, CD302, CD320, CD5, CD6, CDC25A, CDC42BPB, CDC42BPG, CDC42EP2, CDC42EP4, CDC45, CDC5L, CDCA5, CDCA8, CDH17, CDHR2, CDHR4, CDK18, CDK2AP1, CDK5, CDKN1C, CDKN2A, CDKN2B, CDSN, CEACAM16, CEACAM19, CELSR3, CENPA, CENPE, CEP68, CER1, CERS4, CFAP184, CFB, CFL1, CGNL1, CGREF1, CHDH, CHN1, CHRNA1, CHRNA3, CHTF18, CIAO2A, CIAO3, CIB2, CIBAR2, CIDEC, CIMIP7, CINP, CIRSR, CISD2, CISH, CIT, CKM, CLASRP, CLDN25, CLDN3, CLDN4, CLDN5, CLDND2, CLEC11A, CLEC4G, CLEC4M, CLGN, CLIC1, CLIP2, CLMB, CLPTM1, CLTB, CLTCL1, CMIP, CMYA5, CNIH2, CNPY3, CNTN2, COG1, COG2, COIL, COL11A2, COL7A1, COMMD2, COTL1, COX4I1, COX6A1, CP, CPA3, CPB1, CPLX2, CPNE9, CPSF4L, CPSF7, CRABP1, CRACR2A, CRAMP1, CRB2, CREM, CRIP3, CRISPLD2, CSGALNACT1, CSMD2, CSNK2B, CSPG5, CST6, CTNS, CTSD, CTSF, CTSW, CTXN1, CUEDC1, CUL7, CUL9, CUTA, CXCR4, CYB561A3, CYB561D2, CYB5D2, CYP21A2, DAG1, DAGLA, DALRD3, DAPK2, DARS1, DAXX, DBH, DBN1, DCAF1, DCDC2, DCP1A, DCP1B, DDAH2, DDB1, DDOST, DDX39B, DDX41, DDX55, DECR2, DENND1A, DEPDC4, DGCR2, DGCR6, DGKE, DHX30, DHX37, DIO3, DIS3L, DLK2, DMGDH, DMRTA1, DNAH1, DNAH10, DNAH17, DNAH9, DNAJA4, DNAJC30, DNAJC5G, DNPH1, DOK3, DPF2, DPP3, DPP4, DPY19L4, DPYSL5, DRAP1, DRD1, DRD2, DRD3, DSP, DSTYK, DTX3L, DUSP7, DXO, DYNC1H1, DYNLL2, DYRK4, DZIP1L, ECE1, ECT2, EFEMP2, EGFL8, EGLN3, EHBP1L1, EHD1, EHMT2, EIF1AD, EIF2B1, EIF2B4, EIF3H, EIF4E1B, EIF4G3, EIF4H, EIF5, ELAVL1, ELAVL2, ELF2, ELK4, ELMO1, ELN, EMC10, EMC6, EMC8, EMILIN1, EPC1, EPDR1, EPHB2, EPX, ERCC2, ERG, ESRP1, ESS2, ETS2, EVC, EVI5L, EXOC3L2, EXOC3L4, FADS1, FADS2, FADS3, FAF2, FAM162A, FAM163B, FAM20A, FAM229A, FAM234A, FAM89B, FAP, FASTK, FAU, FBLL1, FBN3, FBXL16, FBXL22, FBXW12, FCER2, FEN1, FERRY3, FGF23, FGF6, FIBP, FKBP2, FKBP4, FKBP6, FKBPL, FLT3LG, FNDC3B, FNDC4, FNDC5, FOSL1, FOSL2, FOXG1, FOXM1, FOXP4, FREM1, FRMD8, FRS3, FSBP, FTO, FZD8, FZD9, G2E3, GAL3ST3, GALNT2, GALNT8, GAN, GAP43, GARIN5A, GARIN6, GBX1, GCA, GCG, GCKR, GCN1, GCOM1, GEM, GEMIN7, GGT6, GHRL, GHSR, GIMAP1, GIMAP2, GIMAP4, GIMAP5, GIMAP6, GIMAP7, GIMAP8, GINS2, GINS4, GJA9, GLT8D1, GLYCTK, GMNN, GMPPB, GNAI2, GNAT1, GNG13, GNL3, GNMT, GNPTG, GOLGA1, GOLGA7, GPANK1, GPAT4, GPC5, GPC6, GPHA2, GPLD1, GPN1, GPR141, GPR155, GPR62, GPRIN1, GPSM3, GPX1, GRAMD1C, GRPEL1, GSC2, GSE1, GTF2H3, GTF2H4, GTF2I, GTF2IRD1, GTF2IRD2, GTF2IRD2B, GTF3C2, GTPBP2, GUCA1A, GUCA1B, GYG1, H2AC25, H2BC26, HACD2, HAGHL, HASPIN, HBA1, HBA2, HBM, HBQ1, HBZ, HCLS1, HELZ, HERC1, HEYL, HGF, HIGD2A, HIP1, HIRA, HLA-C, HLA-DMB, HLA-DOA, HLA-DOB, HLA-DPA1, HLA-DPB1, HLA-DQA2, HLA-DQB1, HLA-DQB2, HLA-E, HLTF, HMG20A, HMGA1, HMGB4, HNRNPM, HOMER1, HOXD3, HPCA, HPCAL4, HPS3, HRH2, HSD17B2, HSP90AA1, HSPA13, HSPA1A, HSPA1B, HSPB8, HSPBAP1, HTR3A, HTR3B, HYAL1, HYAL2, HYAL3, IDH3A, IER3, IFIH1, IFNA6, IFRD2, IFT172, IGDCC4, IGF2, IGSF23, IHO1, IKBIP, IKBKB, IL17RB, IL17RC, IL17RE, IL20RB, IL40, IMPDH2, INCENP, ING1, INKA1, INSR, INTS8, IP6K1, IP6K2, IP6K3, IQCC, IRF8, IRX1, IRX3, IRX6, ITFG2, ITGAE, ITGB1, ITGB6, ITIH1, ITIH3, ITIH4, ITPR3, IZUMO2, JAGN1, JAKMIP1, JMJD8, JMY, JOSD2, KALRN, KANK3, KAT5, KCNA5, KCNA6, KCNC3, KCNH2, KCNH7, KCNJ15, KCNJ6, KCNK2, KCNK3, KCNK7, KCNQ1, KDM2A, KHK, KIAA0232, KIAA0319, KIAA0513, KIAA1191, KIF1C, KIFC1, KIRREL3, KLC2, KLC3, KLC4, KLF14, KLHDC3, KLHDC8A, KLHDC8B, KLK11, KLK14, KLK6, KMT5A, KPNA2, KRAS, KRTCAP3, LACTB, LAMB2, LAMP5, LAT2, LBHD2, LCK, LCT, LCTL, LDLRAD2, LEMD1, LEMD2, LHFPL2, LHFPL4, LHX2, LIMK1, LINGO1, LIPC, LMAN2, LMF1, LPL, LRFN2, LRFN4, LRRC10B, LRRC4B, LRRC61, LRRC73, LRRC8E, LRTM2, LSAMP, LSM2, LSMEM2, LST1, LTA, LTB, LTBP3, LUC7L, LY6G5B, LY6G5C, LY6G6C, LY6G6D, LY6G6F, LY75, LY75-CD302, LY86, LYPD5, MACF1, MAD2L1BP, MAF, MAJIN, MAML3, MAN2B2, MANBA, MANF, MAP2K1, MAP2K4, MAP2K7, MAP3K11, MAP3K19, MAP4, MAPRE3, MARCHF7, MARK4, MATCAP2, MBD3L1, MCCD1, MCEMP1, MCM6, MCOLN1, MCRIP2, MDFI, MDH1, MDH2, MEA1, MED12L, MED20, MED22, MEGF11, METRN, METTL26, METTL27, MGARP, MGAT5, MGST2, MICB, MKLN1, MKS1, MLLT3, MLN, MLXIPL, MMP2, MOK, MON1A, MPG, MPHOSPH6, MPHOSPH9, MPIG6B, MPV17, MRFAP1, MRFAP1L1, MRGPRE, MRGPRG, MRPL11, MRPL2, MRPL28, MRPL33, MRPL40, MRPL49, MRPS10, MRPS18A, MRPS18B, MRPS23, MRPS34, MRS2, MS4A10, MS4A15, MS4A4A, MS4A7, MSH5, MSI2, MSL2, MSLN, MST1, MST1R, MTAP, MTMR14, MTMR4, MTNAP1, MTRFR, MTSS1, MTX3, MUC16, MUC22, MUCL3, MUS81, MUSTN1, MYBBP1A, MYBPC2, MYCBP, MYH14, MYH3, MYLK, MYMK, MYO1F, MYRF, MYZAP, NAA15, NAA80, NAALADL1, NAP1L4, NAPSA, NBPF3, NCAM1, NCBP3, NCEH1, NCF1, NCK1, NCKIPSD, NCOR2, NCR2, NCR3, NDUFA7, NDUFA9, NDUFAF3, NDUFAF6, NDUFB9, NDUFC1, NDUFS5, NECTIN2, NEGR1, NEK4, NEK6, NELFE, NEU1, NFIB, NFKB1, NFKBIL1, NFYA, NHLRC4, NHSL3, NICN1, NISCH, NKPD1, NKX6-3, NLGN1, NME4, NME6, NME8, NOCT, NOG, NOL11, NOP16, NOS3, NOTCH4, NOVA2, NPAS3, NPAS4, NPRL2, NPRL3, NR1H2, NR1H4, NRBP1, NRIP1, NRIP2, NRM, NRP1, NRSN1, NSMCE2, NSUN5, NT5C1A, NT5DC2, NUAK2, NUCKS1, NUP133, NUP98, OARD1, OAZ2, OBP2B, OGFOD2, OGG1, OLA1, OR2Z1, OR4D1, OSBPL5, OST4, OTOF, OVOL1, OXCT2, OXTR, P2RX1, P2RX5, P4HTM, PABPC4, PACRG, PACS1, PAK5, PANK3, PARD3, PARP11, PARP14, PARP15, PARP3, PARP9, PBRM1, PBX2, PC, PCBP4, PCCB, PCLO, PCNX3, PCP2, PCP4, PDIA2, PDIA5, PELI3, PET100, PEX11G, PEX26, PEX39, PEX6, PFDN6, PFKFB4, PFN2, PGA3, PGA4, PGA5, PGAP6, PGC, PGS1, PHC2, PHF1, PHF7, PHLDA2, PIGQ, PIK3C2B, PINK1, PIRT, PITPNC1, PITPNM1, PITPNM2, PKD1L2, PLA2R1, PLB1, PLCB1, PLCB4, PLCG2, PLD2, PLEKHF2, PLXNA4, PLXNB1, PM20D1, PNKP, PNPLA6, POC1A, PODXL, POLA2, POLB, POLD1, POLH, POLR1C, POLR2G, POLR2M, POLR3K, POM121, POM121C, POR, POU3F1, POU5F1, PPIE, PPIF, PPM1E, PPM1G, PPM1M, PPP1CA, PPP1R13L, PPP1R18, PPP1R37, PPP2R2C, PPP2R3A, PPP2R5B, PPP2R5C, PPP2R5D, PPT2, PRAM1, PREB, PRICKLE4, PRKAB1, PRKAR1A, PRKAR2A, PRKCD, PRKD1, PRMT1, PRODH, PRPF19, PRPH2, PRR30, PRR35, PRR36, PRRC2A, PRRT1, PRRT3, PSD3, PSMB6, PSMB7, PSMB9, PSMD12, PSMD14, PSORS1C1, PSORS1C2, PTCRA, PTGDR2, PTGER3, PTK7, PTPN14, PTPN23, PTPRT, PVR, QKI, QRICH1, QTRT2, R3HDM1, RAB11B, RAB11FIP3, RAB1A, RAB1B, RAB27B, RAB29, RAB33B, RAB35, RAB3GAP1, RAB3IL1, RAB40C, RAB4A, RAB7B, RAB8B, RAD18, RAD21, RAD51AP1, RAD54B, RAD54L2, RANBP1, RAP1GAP, RARRES2, RARS1, RASGRF1, RASGRP2, RASSF1, RBBP4, RBBP5, RBKS, RBL2, RBM14, RBM14-RBM4, RBM4, RBM4B, RBM5, RBM6, RBMS1, RCC1L, RCE1, RCN3, RCOR1, RELA, RELB, REPIN1, RETN, REXO4, RFC2, RFLNA, RFT1, RGS11, RHBDF1, RHBDL1, RHBDL2, RHNO1, RHOA, RHOT2, RILPL1, RILPL2, RIN1, RING1, RIOK1, RIPOR2, RNASEH2C, RNF123, RNF13, RNF139, RNF19B, RNF43, RNF44, RNF5, RPAIN, RPGRIP1L, RPL13A, RPL29, RPL3L, RPL4, RPL7A, RPL7L1, RPS18, RPS27L, RPS28, RPUSD1, RPUSD3, RRAGC, RREB1, RRP36, RRP9, RSPH9, RSPO1, S100P, S100PBP, SAC3D1, SAMSN1, SAPCD1, SARDH, SART1, SAXO4, SAXO5, SBNO1, SCAMP1, SCARB1, SCGB1D2, SCO1, SCOC, SCPEP1, SCRN3, SCYL1, SCYL2, SDHAF2, SDK2, SDR42E1, SEC13, SEC22A, SELENOK, SEMA3F, SEMA3G, SEMA5B, SEPTIN4, SERTAD2, SETBP1, SETD5, SETD7, SF3B2, SFMBT1, SFRP1, SFRP4, SFTA2, SFXN1, SH2D4A, SH2D7, SHANK1, SHISA5, SHISA6, SHPK, SIGLEC11, SIGLEC16, SIGLEC7, SIMC1, SIPA1, SIRAL1, SIRT4, SKIC2, SKIC8, SLC14A2, SLC15A3, SLC16A6, SLC17A8, SLC1A4, SLC22A7, SLC24A2, SLC25A1, SLC25A20, SLC25A45, SLC26A6, SLC26A9, SLC29A2, SLC2A6, SLC30A3, SLC30A8, SLC35F6, SLC35G2, SLC38A3, SLC39A11, SLC39A8, SLC41A1, SLC44A4, SLC45A3, SLC49A4, SLC4A10, SLC4A1AP, SLC4A2, SLC5A6, SLC60A1, SLC67A1, SLC9B1, SLC9B2, SLIT3, SMAD3, SMAD6, SMARCC1, SMTNL2, SMYD2, SNAPC2, SNAPC5, SNCB, SNRNP25, SNRNP35, SNRNP48, SNX15, SNX17, SNX22, SNX32, SOCS3, SOX5, SOX8, SP3, SP9, SPATA16, SPATA22, SPATA31H1, SPCS1, SPDYC, SPDYE5, SPIB, SPINK8, SPNS2, SPNS3, SPRED2, SPTBN2, SQLE, SRF, SRGAP3, SRRM4, SRSF1, SRSF9, SSR1, SSTR2, SSUH2, ST3GAL4, STAB1, STAG1, STIMATE, STIMATE-MUSTN1, STKLD1, STT3A, STUB1, STXBP2, SUPT4H1, SUPT7L, SURF1, SURF2, SURF4, SURF6, SYNC, SYNGR2, SYT12, SYT3, SYT4, SYT7, SYVN1, TACR3, TADA2B, TADA3, TAF5L, TAF8, TANC1, TANK, TAP1, TAP2, TAPBP, TATDN1, TAX1BP3, TBC1D10C, TBC1D14, TBC1D17, TBC1D2B, TBCC, TBL2, TBR1, TCF19, TCF23, TCF4, TCTA, TCTN2, TDP2, TEAD4, TECPR2, TENM2, TENT2, TEX29, TEX52, TFEB, TGFBR3L, THOC3, THUMPD3, TIGAR, TIGD3, TIGIT, TIMM44, TIMP2, TIPIN, TIRAP, TJAP1, TK1, TKFC, TKT, TLR9, TM4SF1, TM4SF18, TM4SF4, TM7SF2, TMA7, TMC6, TMC8, TMCC2, TMED2, TMEM109, TMEM132A, TMEM132B, TMEM138, TMEM151A, TMEM151B, TMEM163, TMEM176A, TMEM176B, TMEM191B, TMEM204, TMEM214, TMEM216, TMEM220, TMEM233, TMEM235, TMEM238L, TMEM258, TMEM270, TMEM54, TMEM81, TMEM89, TMPRSS5, TMUB1, TMX4, TNF, TNFAIP2, TNFSF10, TNNC1, TNNI2, TNRC6C, TNXB, TOMM40, TOMM6, TOP6BL, TP53INP1, TPM1, TRAF3, TRAIP, TRAPPC5, TRAPPC6A, TREM1, TREM2, TREML1, TREML2, TREML4, TRERF1, TREX1, TRIB1, TRIM25, TRIM50, TRIM54, TRIM62, TRIM73, TRIM74, TRPM5, TRPS1, TRPV1, TRPV3, TSBP1, TSLIG1, TSPAN17, TSPAN9, TSPO2, TSR3, TSSK2, TSSK3, TTBK1, TTC12, TTLL3, TUBA8, TUBB, TULP3, TUSC2, TWF2, TXNDC5, TXNL1, TYW1B, TYW2, UBA7, UBC, UBE2D3, UBE2G1, UBE2H, UBR2, UBXN4, UCN, UCN2, UFD1, UGP2, UNC5A, UNC5CL, UQCC2, UQCC5, UQCRC1, URB2, USP18, USP19, USP25, USP28, USP3, USP4, USP48, USP49, UTP11, UTP23, VARS1, VARS2, VAV2, VCF1, VEGFA, VEZF1, VIRMA, VMO1, VPS33A, VPS37B, VPS37C, VPS51, VPS52, VRK3, VWCE, WASHC5, WDR20, WDR24, WDR46, WDR6, WDR82, WDR90, WFIKKN1, WFS1, WIPF1, WIPI1, WWC1, WWOX, WWTR1, XAB2, XPO5, YARS1, YIF1A, YIPF3, ZBTB12, ZBTB16, ZBTB20, ZBTB22, ZBTB40, ZBTB8A, ZBTB8B, ZBTB9, ZCCHC24, ZCCHC8, ZDHHC21, ZDHHC23, ZDHHC24, ZDHHC8, ZFPL1, ZHX3, ZIC1, ZIC4, ZMIZ1, ZMYND10, ZMYND15, ZNF112, ZNF121, ZNF195, ZNF224, ZNF233, ZNF234, ZNF296, ZNF318, ZNF346, ZNF358, ZNF362, ZNF414, ZNF473, ZNF512, ZNF513, ZNF557, ZNF558, ZNF572, ZNF589, ZNF609, ZNF664, ZNF775, ZNF80, ZNF839, ZNHIT2, ZNRD2, ZP1, ZRANB2, ZRANB3, ZSCAN20, ZW10, ZWILCH, ZZEF1

Column: media-2.xlsx-ST3_pos_eqtl-based_mapped_genes-Unnamed_19; media-2.xlsx-ST3_pos_eqtl-based_mapped_genes-Unnamed_20
Genes (309): AACS, ABCC10, ABCF1, ABHD11, ACSBG1, ACTR2, ADAMTSL2, ADCY5, AFTPH, AGBL5, AIP, AK2, AKIRIN1, AKTIP, ALPL, ANGPTL4, ANTKMT, AP3B1, AQP9, ARHGDIG, ARHGEF18, ARPC4, ASCL2, ATAT1, ATG2A, ATP2A3, ATP5MC3, ATP6V0A2, ATP6V1A, ATP6V1B2, ATP6V1G2, BAD, BANF1, BBS1, BCL7B, BEST1, BICDL1, BICRAL, BMP8A, BPTF, BRMS1, BUD23, CACNA1C, CACNA1D, CACNG4, CAMKK1, CAPN15, CARS1, CBLC, CCDC121, CCDC51, CCDC71, CCDC85B, CCND3, CCS, CD248, CDH17, CDKN1C, CDKN2A, CDKN2B, CELSR3, CFL1, CHRNA3, CIDEC, CISH, CLASRP, CLDN3, CLDN4, CLIP2, CLPTM1, CLTB, COG2, COTL1, COX4I1, COX6A1, CP, CPLX2, CREM, CTSD, CXCR4, DBH, DGCR2, DNAJC30, DRAP1, DRD2, EGLN3, EHD1, EIF4E1B, EIF4G3, EIF4H, EIF5, ELMO1, ELN, FAM162A, FAP, FGF23, FGF6, FKBP6, FLT3LG, FOSL1, GALNT2, GCG, GHRL, GHSR, GIMAP5, GNAI2, GNG13, GPC5, GPLD1, GTF2H4, GTF2I, GTF2IRD1, GTF2IRD2, GTF3C2, GUCA1B, GYG1, HLA-C, HLA-DMB, HLA-DOA, HLA-DOB, HLA-DPA1, HLA-DPB1, HLA-DQA2, HLA-DQB1, HLA-E, HMGA1, HNRNPM, HPCA, HYAL2, IDH3A, IER3, IFT172, IGF2, IKBKB, IMPDH2, ING1, INSR, IRX3, ITFG2, ITPR3, JAGN1, KCNA5, KCNJ15, KCNQ1, KHK, KIAA0232, KIAA0319, KLHDC8A, KRAS, LAT2, LEMD2, LIMK1, LIPC, LMF1, LPL, LRRC8E, LTA, LY6G6D, LY86, MAF, MAP2K1, MAP2K4, MAP2K7, MAP3K11, MAP3K19, MDH1, MDH2, MED20, MED22, METTL27, MGAT5, MKLN1, MLXIPL, MPHOSPH6, MPV17, MRPS10, MSL2, MUS81, MYBBP1A, MYLK, NAP1L4, NCAM1, NCBP3, NCF1, NCK1, NDUFA9, NDUFC1, NFKB1, NFYA, NR1H4, NRIP1, NRIP2, NSMCE2, NT5DC2, NUCKS1, OLA1, PABPC4, PARD3, PBX2, PCBP4, PCLO, PEX26, PFDN6, PFKFB4, PLCB1, PNPLA6, POLD1, POLH, POLR3K, POU3F1, PPIF, PPP1CA, PPP2R5B, PPT2, PRKAB1, PRKAR1A, PRKAR2A, PRKCD, PRKD1, PRPF19, PRPH2, PTCRA, QKI, RAB11B, RAB1B, RAB4A, RAB8B, RARRES2, RASGRP2, RBBP4, RBL2, RBMS1, RELA, RETN, RFC2, RHOA, RNF19B, RPL7A, RRAGC, S100P, SAC3D1, SART1, SCAMP1, SCGB1D2, SCPEP1, SCRN3, SERTAD2, SFRP1, SFRP4, SFXN1, SIPA1, SIRT4, SLC14A2, SLC1A4, SLC24A2, SLC25A1, SLC25A20, SLC29A2, SLC30A8, SLC9B2, SMARCC1, SOCS3, SPRED2, SRF, SRSF9, STT3A, STUB1, STXBP2, SYT7, TAF5L, TANK, TAP2, TAX1BP3, TBC1D17, TBL2, TKT, TLR9, TMED2, TNF, TNFAIP2, TNFSF10, TNNI2, TPM1, TRAF3, TREM1, TREML2, TRIB1, TRIM62, TSPAN9, TSR3, TULP3, UGP2, UQCC2, UQCRC1, VEGFA, VPS51, VPS52, WDR46, WFS1, XAB2, YARS1, ZBTB16, ZBTB20, ZBTB40, ZIC1, ZNF234, ZNF318, ZNF513, ZNF609
